Gene lists read by software from the paper's tables and supplementary files (Rummagene). Names were converted to human gene symbols, whatever the organism studied; row order is not kept.

Genes (395): ABCC4 ACACA ACO2 ACP1 ACTB ACTG1 ACTN1 ACTN4 ADRA2C ADRB2 AGO3 AGO4 AK1 AK2 AKT1 ALAD ALAS2 AP1G2 AP2A1 AP2M1 AP2S1 APBB1IP APH1B ARHGEF6 ATM ATP5F1A ATP5F1C ATP5ME ATP5MF ATP5MG ATP5PB ATP5PD ATP5PF ATP5PO ATPAF1 ATPAF2 B2M BCL10 BCL2L1 BCL6 CAB39 CAMK1G CAMK2G CASP8 CASP9 CCNA2 CCND3 CD247 CD3D CD3G CDC34 CDC37 CDC42 CDK7 CDKN1A CDKN2C CDKN2D CEBPB CERK CHRNA5 CLPP CLTB COPS5 COX17 COX5B COX6A1 COX6C COX7A2 COX7B COX7C COX8A COXFA4 CPT1A CPT1B CPT2 CREB1 CREB5 CREBBP CRK CRKL CSNK1D CSNK2A1 CTBP1 CTLA4 CTNNB1 CYB5A CYB5R3 CYBA DAPP1 DDIT4 DMAC2L DNAJA4 DNAJB11 DNAJB12 DNAJB14 DNAJB2 DNAJC13 DNAJC14 E2F2 E2F3 E2F4 E2F6 EGR1 EIF1 EIF2A EIF2AK1 EIF2B1 EIF2B2 EIF2S2 EIF3B EIF3E EIF3H EIF3I EIF3K EIF4A1 EIF4A3 EIF4EBP2 EIF4G1 EIF5 ELOB EP300 ETS1 FASN FCGR2A FECH FIS1 FKBP1A FKBP5 FNBP1 FOS FOXO3 FOXO4 FURIN GAB2 GAST GCLC GNAS GRB2 GSTM2 GSTO1 GYS1 HDAC1 HDAC6 HERPUD1 HIF1A HLA-A HLA-B HMBS HMGCR HSP90B1 HTRA2 IFNGR1 IFNGR2 IGF1R IGF2R IKBKG ILKAP INPP5F INPP5K IRF1 IRF8 IRS2 IRS4 ITGA3 ITGB2 ITGB5 JAK1 JUN JUNB LAT LCP2 LEF1 LEP LIMS1 LRRK2 LYN LYZ MAF MAFF MAFG MAP2K1 MAP2K2 MAP2K3 MAP2K4 MAP2K5 MAP3K11 MAP3K3 MAPK1 MAPK3 MAPK7 MAPK8 MAPK9 MCL1 MGST2 MGST3 MKNK1 MLST8 MMP9 MYH3 MYH9 MYL4 MYL5 MYL6 NCF1 NCF4 NCSTN NDUFA12 NDUFB2 NDUFB3 NDUFB4 NDUFB6 NDUFS3 NDUFS4 NDUFS5 NFAT5 NFATC3 NFE2L2 NFKBIA NOTCH1 NQO2 NSMAF OCRL OGDH P4HB PA2G4 PAG1 PAIP1 PARK7 PARVB PCYOX1 PDE3B PDHA1 PDPK1 PFKFB3 PFKFB4 PIAS1 PIAS2 PIK3CB PIK3CD PIK3CG PIK3R2 PIK3R4 PINK1 PLCG2 PLD2 PPM1A PPM1B PPM1D PPOX PPP1CA PPP1R10 PPP1R11 PPP1R14B PPP1R15A PPP1R3D PPP2CA PPP2R1A PPP2R2A PPP2R2B PPP2R3A PPP2R3B PPP2R5B PPP2R5D PRDX1 PRDX5 PRKAB2 PRKAG1 PRKAG2 PRKAR1A PRKCB PRKCD PRKCZ PRR5 PTEN PTGS2 PTPA PTPN1 PTPN6 RAF1 RALGDS RAP1A RAPGEF1 RASSF1 RASSF5 RB1 RBL2 RBX1 RELA RHOC RHOT1 RHOT2 RPL11 RPL12 RPL17 RPL18 RPL18A RPL21 RPL23 RPL26 RPL26L1 RPL27 RPL28 RPL3 RPL30 RPL31 RPL34 RPL35 RPL35A RPL37 RPL39 RPL39L RPL41 RPL7 RPL9 RPLP0 RPS12 RPS14 RPS15A RPS17 RPS18 RPS21 RPS24 RPS27 RPS27L RPS29 RPS3A RPS6KA5 RPS6KB2 RRAS RXRA S100A8 S1PR4 SCARB1 SDHA SDHC SGK1 SH2B2 SIN3A SIRPA SKP2 SLC2A1 SMAD3 SMAD4 SMPD4 SNCA SOCS1 SOCS2 SOD1 SOD2 SPHK2 SPI1 STAT2 STAT6 STK4 STRADA SUV39H1 SYNJ1 TFDP1 TGFA TGFB3 TGFBR2 TLR4 TNF TNFRSF1A TRAT1 TSC1 TSC2 TXNRD1 TYK2 UBB UBC UBE2A UBE2B UBE2C UBE2D2 UBE2D3 UBE2E2 UBE2E3 UBE2F UBE2G2 UBE2H UBE2J1 UBE2J2 UBE2L3 UBE2M UBE2Q1 UCP2 ULK1 UQCRH UQCRQ UROD UROS VAMP2 VAV1 YWHAZ
Column: 12920_2015_141_MOESM2_ESM.xlsx-Supp4-Gene_Symbol
Caption: the number of significant and annotated probes as well as genes, see Additional file **2**  Results of the SHIP-TREND/KORA F4 meta-analysis with p (BH) < 0.01 (z-score based p-value). Table S2. Number of probes indicating significantly BMI-associated expression in the SHIP-TREND/KORA F4 meta-analysis. Table S3. Number of genes exhibiting significantly BMI-associated expression in the SHIP-TREND/KORA F4 meta-analysis. Table S4. Genes exhibiting BMI-associated mRNA abundances and are assigned to the 25 most significantly BMI-associated canonical IPA-pathways detected in this study. Table S5. BMI-associated pathways with p (BH) < 0.05. Tables S6-S30. Genes exhibiting BMI-associated mRNA abundances and are assigned to the canonical IPA-pathways listed in Table 2. Table S31. Annotation of all 48,803 Illumina HumanHT-12 v3 probes and respective detection rates (Illumina’s detection p-value < 0.05) in SHIP-TREND and KORA F4. Table S32. Meta-analysis results for the main model with and without adjustment for HOMA-IR for all 12,778 Illumina probes indicating significant transcript levels in SHIP-TREND and KORA F4. Table S33. Association results for the detected genes priorized using the DEPICT method and described in Locke et al. [5]. Table S34. Results of sensitivity analyses in KORA F4 - additional adjustment for HOMA-IR or type 2 diabetes status. (XLSX 18052 kb)

Genes (70): AGO3 AGO4 AKT1 ATM EIF1 EIF2A EIF2AK1 EIF2B1 EIF2B2 EIF2S2 EIF3B EIF3E EIF3H EIF3I EIF3K EIF4A1 EIF4A3 EIF4G1 EIF5 GRB2 MAP2K1 MAP2K2 MAPK1 MAPK3 PAIP1 PDPK1 PIK3CB PIK3CD PIK3CG PIK3R2 PIK3R4 PPP1CA PPP1R15A RAF1 RPL11 RPL12 RPL17 RPL18 RPL18A RPL21 RPL23 RPL26 RPL26L1 RPL27 RPL28 RPL3 RPL30 RPL31 RPL34 RPL35 RPL35A RPL37 RPL39 RPL39L RPL41 RPL7 RPL9 RPLP0 RPS12 RPS14 RPS15A RPS17 RPS18 RPS21 RPS24 RPS27 RPS27L RPS29 RPS3A RRAS
Column: 12920_2015_141_MOESM2_ESM.xlsx-Supp6_EIF2_Signalling-EIF2_Signalling_1

Genes (58): ACO2 APH1B ATP5F1A ATP5F1C ATP5ME ATP5MF ATP5MG ATP5PB ATP5PD ATP5PF ATP5PO ATPAF1 ATPAF2 CASP8 CASP9 COX17 COX5B COX6A1 COX6C COX7A2 COX7B COX7C COX8A COXFA4 CPT1A CPT1B CYB5A CYB5R3 DMAC2L FIS1 FURIN HTRA2 LRRK2 MAP2K4 MAPK8 MAPK9 NCSTN NDUFA12 NDUFB2 NDUFB3 NDUFB4 NDUFB6 NDUFS3 NDUFS4 NDUFS5 OGDH PARK7 PDHA1 PINK1 PRDX5 RHOT2 SDHA SDHC SNCA SOD2 UCP2 UQCRH UQCRQ
Column: 12920_2015_141_MOESM2_ESM.xlsx-Supp7_Mitochondrial_Dysfunction-Mitochondrial_Dysfunction_2

Genes (55): AGO3 AGO4 AKT1 ATM EIF1 EIF2A EIF2B1 EIF2B2 EIF2S2 EIF3B EIF3E EIF3H EIF3I EIF3K EIF4A1 EIF4A3 EIF4EBP2 EIF4G1 GRB2 ITGA3 MAP2K1 MAP2K2 MAPK1 MAPK3 MKNK1 PAIP1 PDPK1 PIK3CB PIK3CD PIK3CG PIK3R2 PIK3R4 PPP2CA PPP2R1A PPP2R2A PPP2R2B PPP2R3A PPP2R3B PPP2R5B PPP2R5D PRKCZ PTPA RAF1 RPS12 RPS14 RPS15A RPS17 RPS18 RPS21 RPS24 RPS27 RPS27L RPS29 RPS3A RRAS
Column: 12920_2015_141_MOESM2_ESM.xlsx-Supp8_eIF4_p70S6K_Signalling-Regulation_of_eIF4_and_p70S6K_Signalling_3

Genes (49): AKT1 BCL2L1 CDC37 CDKN1A CTNNB1 FOXO3 GAB2 GRB2 GYS1 HSP90B1 IKBKG INPP5F INPP5K ITGA3 JAK1 LIMS1 MAP2K1 MAP2K2 MAPK1 MAPK3 MCL1 NFKBIA OCRL PDPK1 PIK3CB PIK3CD PIK3CG PIK3R2 PPP2CA PPP2R1A PPP2R2A PPP2R2B PPP2R3A PPP2R3B PPP2R5B PPP2R5D PRKCZ PTEN PTGS2 PTPA RAF1 RELA RPS6KB2 RRAS SYNJ1 TSC1 TSC2 TYK2 YWHAZ
Column: 12920_2015_141_MOESM2_ESM.xlsx-Supp9_PI3K_and_AKT_Signalling-PI3K_and_AKT_Signalling_4

Genes (49): AKT1 ATM CRK CRKL EIF2B1 EIF2B2 FOXO3 FOXO4 GRB2 GYS1 INPP5F INPP5K IRS2 IRS4 JAK1 MAP2K1 MAP2K2 MAPK1 MAPK3 MAPK8 OCRL PDE3B PDPK1 PIK3CB PIK3CD PIK3CG PIK3R2 PIK3R4 PPP1CA PPP1R10 PPP1R11 PPP1R14B PPP1R3D PRKAG1 PRKAG2 PRKAR1A PRKCZ PTEN PTPN1 RAF1 RAPGEF1 RPS6KB2 RRAS SGK1 SH2B2 SYNJ1 TSC1 TSC2 VAMP2
Column: 12920_2015_141_MOESM2_ESM.xlsx-Supp10_IR_Signalling-Insulin_Receptor_Signalling_5

Genes (30): AKT1 ATM CDC34 COPS5 CREB1 CREB5 CREBBP CSNK1D EP300 HIF1A HSP90B1 JUN NFKBIA P4HB PTEN UBE2A UBE2B UBE2C UBE2D2 UBE2D3 UBE2E2 UBE2E3 UBE2F UBE2G2 UBE2H UBE2J1 UBE2J2 UBE2L3 UBE2M UBE2Q1
Column: 12920_2015_141_MOESM2_ESM.xlsx-Supp11_Hypoxia_Signalling-Hypoxia_Signalling_in_the_Cardiovascular_System_6

Genes (38): AKT1 ATM BCL2L1 CDKN1A CRK CRKL CTBP1 E2F2 E2F3 E2F4 E2F6 GAB2 GRB2 HDAC1 HDAC6 IKBKG MAP2K1 MAP2K2 MAPK1 MAPK3 PA2G4 PIK3CB PIK3CD PIK3CG PIK3R2 PIK3R4 RAF1 RB1 RBL2 RELA RRAS SIN3A SMAD3 SMAD4 SUV39H1 TFDP1 TGFB3 TGFBR2
Column: 12920_2015_141_MOESM2_ESM.xlsx-Supp12_CML_Signalling-Chronic_Myeloid_Leukemia_Signalling_7

Genes (62): AKT1 ATM CREBBP CYBA FNBP1 FOS IFNGR1 IFNGR2 IKBKG IRF1 IRF8 JAK1 JUN LYZ MAP2K1 MAP2K4 MAP3K11 MAP3K3 MAPK1 MAPK3 MAPK8 MAPK9 NCF1 NCF4 NFKBIA PCYOX1 PIK3CB PIK3CD PIK3CG PIK3R2 PIK3R4 PLCG2 PPP1CA PPP1R10 PPP1R11 PPP1R14B PPP1R3D PPP2CA PPP2R1A PPP2R2A PPP2R2B PPP2R3A PPP2R3B PPP2R5B PPP2R5D PRKCB PRKCD PRKCZ PTPA PTPN6 RAP1A RELA RHOC RHOT1 RHOT2 S100A8 SIRPA SPI1 TLR4 TNF TNFRSF1A TYK2
Column: 12920_2015_141_MOESM2_ESM.xlsx-Supp13_Production_of_NO_and_ROS-Production_of_Nitric_Oxide_and_Reactive_Oxygen_Species_in_Macrophages_8

Genes (42): AKT1 ATM BCL2L1 CASP9 CDC42 CDKN1A E2F2 E2F3 E2F4 E2F6 GRB2 JAK1 MAP2K1 MAP2K2 MAP2K4 MAPK1 MAPK3 MAPK8 MAPK9 MMP9 NOTCH1 PA2G4 PIK3CB PIK3CD PIK3CG PIK3R2 PIK3R4 PLD2 PTGS2 RAF1 RALGDS RB1 RELA SIN3A SMAD3 SMAD4 SUV39H1 TFDP1 TGFA TGFB3 TGFBR2 TYK2
Column: 12920_2015_141_MOESM2_ESM.xlsx-Supp14_PaCa_Signalling-Pancreatic_Adenocarcinoma_Signalling_9

Genes (62): ACTB ACTG1 ACTN1 ACTN4 AKT1 ARHGEF6 ATM CDC42 CREB1 CREB5 CREBBP CTNNB1 EP300 FNBP1 FOS HIF1A ILKAP IRS2 IRS4 ITGB2 ITGB5 JUN LEF1 LIMS1 MAP2K4 MAPK1 MAPK3 MAPK8 MAPK9 MMP9 MYH3 MYH9 MYL4 MYL5 MYL6 PARVB PDPK1 PIK3CB PIK3CD PIK3CG PIK3R2 PIK3R4 PPP1R14B PPP2CA PPP2R1A PPP2R2A PPP2R2B PPP2R3A PPP2R3B PPP2R5B PPP2R5D PTEN PTGS2 PTPA RELA RHOC RHOT1 RHOT2 RPS6KA5 SH2B2 TNF TNFRSF1A
Column: 12920_2015_141_MOESM2_ESM.xlsx-Supp15_ILK_Signalling-ILK_Signalling_10

Genes (48): ACACA ADRA2C ADRB2 AK1 AK2 AKT1 ATM CAB39 CHRNA5 CPT1A CPT1B CPT2 FASN GNAS GYS1 HMGCR IRS2 LEP MAP2K3 MAPK1 PDPK1 PFKFB3 PFKFB4 PIK3CB PIK3CD PIK3CG PIK3R2 PIK3R4 PPM1A PPM1B PPM1D PPP2CA PPP2R1A PPP2R2A PPP2R2B PPP2R3A PPP2R3B PPP2R5B PPP2R5D PRKAB2 PRKAG1 PRKAG2 PRKAR1A PTPA SLC2A1 STRADA TSC1 TSC2
Column: 12920_2015_141_MOESM2_ESM.xlsx-Supp16_AMPK_Signalling-AMPK_Signalling_11

Genes (31): AKT1 ATM BCL2L1 CDKN1A CEBPB FOS GAST GRB2 JAK1 JUN MAP2K1 MAP2K2 MAPK1 MAPK3 PIAS1 PIAS2 PIK3CB PIK3CD PIK3CG PIK3R2 PIK3R4 PTPN1 PTPN6 RAF1 RELA RRAS SOCS1 SOCS2 STAT2 STAT6 TYK2
Column: 12920_2015_141_MOESM2_ESM.xlsx-Supp17_JAK-STAT_Signalling-JAK-STAT_Signalling_12

Genes (30): AKT1 ATM CDC42 CREBBP CRK ELOB EP300 ETS1 FOS GRB2 HIF1A JUN MAP2K1 MAP2K2 MAPK1 MAPK3 PIK3CB PIK3CD PIK3CG PIK3R2 PIK3R4 RAF1 RAP1A RAPGEF1 RBX1 RRAS SLC2A1 TGFA UBB UBC
Column: 12920_2015_141_MOESM2_ESM.xlsx-Supp18_Renal_Cell_Ca_Signalling-Renal_Cell_Carcinoma_Signalling_13

Genes (59): ABCC4 ACTB ACTG1 AKT1 ATM CDC34 CLPP CREBBP DNAJA4 DNAJB11 DNAJB12 DNAJB14 DNAJB2 DNAJC13 DNAJC14 EP300 FKBP5 FOS GCLC GSTM2 GSTO1 HERPUD1 JUN JUNB MAF MAFF MAFG MAP2K1 MAP2K2 MAP2K3 MAP2K4 MAP2K5 MAPK1 MAPK3 MAPK7 MAPK8 MAPK9 MGST2 MGST3 NFE2L2 NQO2 PIK3CB PIK3CD PIK3CG PIK3R2 PIK3R4 PRDX1 PRKCB PRKCD PRKCZ RAF1 RBX1 RRAS SCARB1 SOD1 SOD2 TXNRD1 UBB UBE2E3
Column: 12920_2015_141_MOESM2_ESM.xlsx-Supp19_NRF2-mediated_Response-NRF2-mediated_Oxidative_Stress_Response_14

Genes (33): AKT1 ATM CERK FOS JUN MAP2K1 MAP2K4 MAPK3 MAPK8 NSMAF PIK3CB PIK3CD PIK3CG PIK3R2 PIK3R4 PPP2CA PPP2R1A PPP2R2A PPP2R2B PPP2R3A PPP2R3B PPP2R5B PPP2R5D PRKCZ PTPA RAF1 RELA RRAS S1PR4 SMPD4 SPHK2 TNF TNFRSF1A
Column: 12920_2015_141_MOESM2_ESM.xlsx-Supp20_Ceramide_Signalling-Ceramide_Signalling_15

Genes (60): AKT1 ATM DDIT4 EIF3B EIF3E EIF3H EIF3I EIF3K EIF4A1 EIF4A3 EIF4G1 FKBP1A FNBP1 HIF1A MAPK1 MAPK3 MLST8 PDPK1 PIK3CB PIK3CD PIK3CG PIK3R2 PIK3R4 PLD2 PPP2CA PPP2R1A PPP2R2A PPP2R2B PPP2R3A PPP2R3B PPP2R5B PPP2R5D PRKAB2 PRKAG1 PRKAG2 PRKCB PRKCD PRKCZ PRR5 PTPA RHOC RHOT1 RHOT2 RPS12 RPS14 RPS15A RPS17 RPS18 RPS21 RPS24 RPS27 RPS27L RPS29 RPS3A RPS6KA5 RPS6KB2 RRAS TSC1 TSC2 ULK1
Column: 12920_2015_141_MOESM2_ESM.xlsx-Supp21_mTOR_Signalling-mTOR_Signalling_16

Genes (33): AKT1 AP1G2 AP2A1 AP2M1 AP2S1 ATM B2M CD247 CD3D CD3G CLTB CTLA4 GRB2 HLA-A HLA-B LAT LCP2 PIK3CB PIK3CD PIK3CG PIK3R2 PIK3R4 PPP2CA PPP2R1A PPP2R2A PPP2R2B PPP2R3A PPP2R3B PPP2R5B PPP2R5D PTPA PTPN6 TRAT1
Column: 12920_2015_141_MOESM2_ESM.xlsx-Supp22_CTLA4_Signalling_in_CTLs-CTLA4_Signalling_in_Cytotoxic_T_Lymphocytes_17

Genes (56): AKT1 APBB1IP ATM BCL10 BCL2L1 BCL6 CAMK2G CDC42 CREB1 CREB5 CREBBP DAPP1 EGR1 EP300 ETS1 FCGR2A GAB2 GRB2 IKBKG INPP5F INPP5K JUN LYN MAP2K1 MAP2K2 MAP2K3 MAP2K4 MAP3K11 MAP3K3 MAPK1 MAPK3 MAPK8 MAPK9 NFAT5 NFATC3 NFKBIA OCRL PAG1 PDPK1 PIK3CB PIK3CD PIK3CG PIK3R2 PIK3R4 PLCG2 PRKCB PTEN PTPN6 RAF1 RAP1A RASSF5 RELA RPS6KB2 RRAS SYNJ1 VAV1
Column: 12920_2015_141_MOESM2_ESM.xlsx-Supp23_BCR_Signalling-B_Cell_Receptor_Signalling_18

Genes (32): AKT1 ATM CASP9 CDKN1A CREB1 CREB5 CREBBP CTNNB1 EP300 GRB2 HSP90B1 LEF1 MAP2K1 MAP2K2 MAPK1 MAPK3 NFKBIA PA2G4 PDPK1 PIK3CB PIK3CD PIK3CG PIK3R2 PIK3R4 PTEN RAF1 RB1 RELA RRAS SIN3A SUV39H1 TFDP1
Column: 12920_2015_141_MOESM2_ESM.xlsx-Supp24_PCa_Signaling-Prostate_Cancer_Signalling_19

Genes (36): AKT1 ATM CAMK1G CAMK2G CDKN1A CDKN2C CDKN2D E2F2 E2F3 E2F4 E2F6 GRB2 IGF1R IGF2R MAP2K1 MAP2K2 MAPK1 MAPK3 PA2G4 PIK3CB PIK3CD PIK3CG PIK3R2 PIK3R4 PLCG2 PRKCB PRKCD PRKCZ PTEN RAF1 RB1 RBL2 RRAS SIN3A SUV39H1 TFDP1
Column: 12920_2015_141_MOESM2_ESM.xlsx-Supp25_Glioma_Signalling-Glioma_Signalling_20

Genes (34): ATP5F1A ATP5F1C ATP5ME ATP5MF ATP5MG ATP5PB ATP5PD ATP5PF ATP5PO ATPAF1 ATPAF2 COX17 COX5B COX6A1 COX6C COX7A2 COX7B COX7C COX8A COXFA4 CYB5A DMAC2L NDUFA12 NDUFB2 NDUFB3 NDUFB4 NDUFB6 NDUFS3 NDUFS4 NDUFS5 SDHA SDHC UQCRH UQCRQ
Column: 12920_2015_141_MOESM2_ESM.xlsx-Supp26_OxPhos-Oxidative_Phosphorylation_21

Genes (27): AKT1 ATM CASP9 FOXO3 GRB2 MAP2K1 MAP2K2 MAPK1 MAPK3 PA2G4 PDPK1 PIK3CB PIK3CD PIK3CG PIK3R2 PIK3R4 RAF1 RASSF1 RASSF5 RB1 RRAS RXRA SIN3A STK4 SUV39H1 TFDP1 TGFA
Column: 12920_2015_141_MOESM2_ESM.xlsx-Supp27_NSCLCa_Signalling-Non-Small_Cell_Lung_Cancer_Signalling_22

Genes (7): ALAD ALAS2 FECH HMBS PPOX UROD UROS
Column: 12920_2015_141_MOESM2_ESM.xlsx-Supp28_Heme_Biosynthesis_II-Heme_Biosynthesis_II_23

Genes (30): ATM CCNA2 CCND3 CDK7 CDKN1A CDKN2C CDKN2D E2F2 E2F3 E2F4 E2F6 HDAC1 HDAC6 PA2G4 PPP2CA PPP2R1A PPP2R2A PPP2R2B PPP2R3A PPP2R3B PPP2R5B PPP2R5D PTPA RAF1 RB1 SIN3A SKP2 SUV39H1 TFDP1 TGFB3
Column: 12920_2015_141_MOESM2_ESM.xlsx-Supp29_Cyclins_and_Cell_Cycle-Cyclins_and_Cell_Cycle_Regulation_24

Genes (30): ACP1 ATM CRK CRKL CSNK2A1 FOS GRB2 INPP5F INPP5K JAK1 JUN MAP2K1 MAP2K2 MAP2K4 MAPK1 MAPK3 MAPK8 OCRL PIK3CB PIK3CD PIK3CG PIK3R2 PIK3R4 PLCG2 PRKCB RAF1 RRAS SPHK2 SYNJ1 TYK2
Column: 12920_2015_141_MOESM2_ESM.xlsx-Supp30_PDGF_Signalling-PDGF_Signalling_25

Genes (388): AARS1 ABCC5 ABI2 ACAP2 ACSS2 ACTR1A ADAM19 ADARB1 ADCY3 ADPGK AEBP2 AKAP19 ALCAM ALDOA ALKBH5 ALPK1 ANAPC4 ANK3 ANKRD10 AP1M1 APOBR ARAP1 ARG1 ARHGEF2 ARL15 ARL3 ARRDC3 ASNS ASNSD1 ATXN2L AUTS2 AXIN1 BABAM2 BAG5 BANK1 BCDIN3D BCKDK BCS1L BMAL1 BNIPL BRD8 BTBD1 BTBD7 C15orf40 C1orf56 C3orf38 CACNA1D CACNA2D3 CADPS CALN1 CAMKMT CASP6 CATSPER2 CBX1 CBX3 CCDC17 CCDC47 CCND1 CCNH CCNL1 CD48 CD79B CDC23 CDC42SE1 CDK5RAP3 CELF1 CGGBP1 CHD1 CHORDC1 CISD2 CLIP1 CLN3 COBLL1 COG4 COP1 CPEB4 CREB1 CSNK1G2 CXCR6 CYFIP2 CYP20A1 CYP27A1 DCAF12 DCAF4L1 DCAF7 DDX19A DDX19B DDX42 DDX54 DENND4A DHRS11 DHRS7B DHX30 DHX36 DHX38 DIDO1 DMXL2 DNAJB2 DNAJC27 DPP8 DPY19L1 DTHD1 DUSP6 DYNLRB1 EHBP1 ELMO1 ELOVL6 ELP3 EPHA4 ERBB4 ERP44 EXOSC10 EXOSC6 FAM241A FAM53C FBXO3 FBXO33 FCSK FHIT FLII FNBP4 FOXO1 FOXO3 FUBP1 FXR1 FYCO1 FZD1 GAR1 GBE1 GGNBP2 GLCE GNA13 GNAI3 GNB1 GNPDA2 GOLGA2 GON4L GPBP1 GPBP1L1 GSS HACD3 HAVCR2 HIF1AN HIP1 HIRIP3 HIVEP1 HIVEP2 HNRNPA2B1 HSD17B12 HSH2D HTR1E HTR2A IFT57 INKA2 INO80E INPP4B IST1 ITCH ITGB3 ITK JMJD1C KAT8 KBTBD4 KBTBD8 KCND3 KCTD13 KCTD15 KDM1A KDM3B KHDC4 KLC1 KLF3 KLHL21 LCMT2 LLGL1 LTO1 LUZP1 LZTFL1 MAN1A1 MANBA MAP1A MAP1LC3A MAP2K1 MAP2K2 MAP2K3 MAP2K5 MAP3K3 MAP4K2 MAPK1 MAPK3 MARK3 MBD2 MCTP2 MEAF6 MED13L MED23 MED7 MEF2D MFAP1 MFAP3 MLLT11 MMACHC MMD MRPS27 MSI2 MSL2 MSRA MTOR MYBPC3 N4BP2L1 N4BP2L2 NADK NASP NCAM1 NCK1 NCKAP5L NCOA6 NDUFS3 NEK6 NEXN NFAT5 NFE2L1 NFE2L3 NPC1 NR3C1 NUCKS1 NUP160 NUP54 NUP88 OLFM4 OPRL1 ORAI3 ORMDL1 OSGEPL1 PANK4 PBX1 PCCB PCNX2 PDPR PDS5B PHF13 PI4K2B PIGU PITPNC1 PITRM1 PLCH2 PNOC PNPO POC5 PPIP5K1 PPM1F PPP1CB PPP2R3A PRDX1 PRR15L PSMC3 PTBP2 PTCD2 PTPN2 PTPN7 QKI RABEP1 RABGAP1 RALGPS1 RAPH1 RAPSN RARB RASGRP2 RC3H2 RERE REXO1 RGS19 RHBDD1 RIT1 RMC1 ROGDI RPAIN RTN4 SALL3 SBK1 SCARB2 SEMA4D SETBP1 SETD1A SF1 SGF29 SH2B1 SHLD1 SHMT1 SKAP1 SLC30A9 SLC38A1 SLC38A2 SLC39A8 SLC41A1 SLC7A6 SLX4 SMARCC1 SMARCD2 SNCA SNIP1 SNRPD2 SNX11 SPI1 SRM SSBP2 SSBP3 SSR2 ST3GAL2 STAG1 STAM2 STK3 STK33 STK36 STRADA STRC STX4 SULT1A2 SWI5 SYT11 TACO1 TAOK2 TCEA2 TESK2 TIPE2 TLK1 TMEM11 TMEM18 TMEM219 TMEM33 TMEM69 TMPRSS3 TNFSF4 TNRC6B TOMM40 TOP3A TOP3B TP53BP1 TP53INP2 TRAF3 TRIM8 TRMT61A TTLL4 TUBA1A TUBA1C TUBA4A TUBGCP4 TUFM TXNL4B UBE2D3 UBE2L3 UBE3C UBIAD1 UBN1 UBQLN4 URI1 USP33 USP37 VCL VIRMA VKORC1 VPS13B VPS33A WDR12 WNK1 WWP2 XXYLT1 XYLT1 YDJC YPEL1 YPEL3 YWHAZ ZBTB20 ZC3H4 ZCCHC7 ZCCHC8 ZFHX3 ZNF142 ZNF395 ZNF536 ZNF646 ZNF654 ZNF668 ZNF746 ZNF821 ZNHIT3 ZWILCH ZZZ3
Column: 12920_2015_141_MOESM2_ESM.xlsx-Supp33-Unnamed_2

Paper: PMC4608219
